Paper: PMC7604315
Gene lists read by software from the paper's tables and supplementary files (Rummagene). Names were converted to human gene symbols, whatever the organism studied; row order is not kept.

Column: fmed-07-586881.nxml--Substrate
Caption: neddylation inhibition is cell apoptosis, cell autophagy, cell senescence, and ultimately cancer suppression (17) (**Table 1**)  Neddylation inhibition and CRL inactivationCDT1pIkBαNOXAATF4DEPTORHIF1αp21P27WEE1NRF2
Genes (7): TCEAL1, IFI27, CDT1, PMAIP1, DEPTOR, ATF4, WEE1
